Paper: PMC5343888
Source: Rummagene, which extracts columns of genes from supplementary tables. Genes are given as human symbols even where the study used another organism, and not in the table's order.

Column: ijms-18-00353.nxml--Transporter_Human; ijms-18-00353.nxml--Transporter_Mammals
Caption: according to whether the transporter is found in human or in other mammals (see **Table 4**)  Glu transporters in human and mammals and their occurrence in CNS cellsGLASTGLT-1EAAC1EAAT4EAAT5
Genes (5): SLC1A1, SLC1A6, SLC1A2, SLC1A3, SLC1A7
